Paper: PMC11080892
Gene lists read by software from the paper's tables and supplementary files (Rummagene). Names were converted to human gene symbols, whatever the organism studied; row order is not kept.

Column: JEX2-2-e125-s002.xlsx-Supp_Table_6-Unnamed_1
Genes (861): AFF4 TLE3 SNRNP70 RABGAP1 ERBIN MACF1 DHX16 EIF4G1 TJP2 DSTN WDR44 TCOF1 ARHGEF7 FBXW9 UBC FAT4 PCM1 PXN MCM2 SSB CARHSP1 HDGF LMO7 MYBBP1A ABCC4 GSK3A ADD3 GFPT2 CDC42EP3 CTTN NRDC PRP4K AHNAK ATP2A2 PPAN RRAGC CCNL1 EPB41L2 HECW2 NOL8 STAU2 EHD2 HARS2 LATS1 KCTD12 YAP1 ZNF185 ZBTB7A ITGA5 ARHGEF12 MARCKS UPF1 WAPL CADPS2 FKBP1A TCEAL3 FASN PLA2G4A CCDC80 PRKAR2A CEP170 MAP2 ATP13A1 PPP1R2 BCL9L KLC1 ATF2 RBM8A TRAFD1 SYNE1 DOCK7 METTL3 HDAC4 SUB1 HDAC7 DBNL DACT3 MAP4K5 ANXA2 AKAP10 BIRC6 UPF3B ARHGAP31 RPRD2 SNTB2 CCNY TP53BP1 NAF1 CCDC9B KHDRBS1 SMC4 COBLL1 VIRMA OSBP SP100 RSL1D1 UBE2E3 RANBP10 SIPA1L3 S1PR3 SEC16A MECP2 ATXN2L CSNK1A1 RIOK2 DPM1 DAB2 SLC2A13 N4BP1 RBM39 EEF1D MLF2 SLC12A2 ZNF362 BTF3 CBX5 PWP1 MTOR GOLGA4 BCAR3 RALY TP53BP2 SRRM2 TCF12 TBC1D4 TRIP12 SRRM1 PEA15 MPHOSPH8 PRRC2B PLXDC2 SLC12A6 NMD3 BRD3 RPLP0 UTP18 PRAG1 PDS5B ARHGAP5 ADD1 ZC3HAV1 ATRX ARHGEF2 NCOR1 PIEZO1 MYOF PI4K2A GFPT1 HNRNPA2B1 TBC1D2B NME1 ATN1 SNX17 FOXO3 PUS1 DOCK5 PPFIA1 SACK1G ABLIM3 MINDY1 PTPN14 TOR1AIP1 PUM1 SRSF6 PHACTR2 MVP RAB11FIP5 TPD52L2 EDC3 MDM2 SRSF1 STRIP1 SRSF10 HDLBP RAD23B FOSL2 CEP170B AP3D1 XPC PYGO2 BAIAP2 CCDC6 OSBPL11 LMNB2 FKBP15 UNC93B1 SPTAN1 SF3B2 KIDINS220 MAP3K7 NUCKS1 ARHGAP24 CD44 RBM7 DIDO1 GSK3B NCOA5 COPE SPAG9 PML DHX57 SLC9A1 RPTOR MAP3K11 RIOK1 AMOTL1 TLE4 NAV1 LEO1 MXRA8 U2AF2 AKT1S1 MAP1S TGFBR2 RRAS2 DENND5A WDR55 LIMA1 NFIA GPATCH8 TMCC1 PHLDB2 PARD3 TBC1D10A ARL6IP4 SEC62 SNRNP200 CDK12 CHD3 EML3 CDH6 PFKFB3 PTMS BABAM1 ARHGAP29 TBC1D2 IRF2BPL PPP1R18 CAMSAP2 SUN2 BAG3 CSDC2 ITSN1 RAI14 MYLK PDLIM2 SLTM SCAF8 GAPVD1 TASOR FLII ARHGAP35 VIM SYNPO PNKP BNIP2 KHSRP ACLY MCRIP1 CBX3 LASP1 FHOD1 TAF12 ACSS2 FRMD6 RPL4 CERS2 PAK2 SIRT1 CYBRD1 MYEF2 MON1A TJP1 SAMSN1 GPN1 ZMYM4 CHAMP1 PI4KB SH3D19 TAOK3 KSR1 CFL2 DPYSL2 CIC PPIP5K2 FOXK1 FARP1 MAP1A ELK3 YTHDC2 EPN1 SEC31A HSPB1 PRKAA1 BOD1L1 MAP7D1 RPS6KA3 EIF2S2 ADGRE5 ASPSCR1 MEPCE ACIN1 PLEKHF1 STT3B HNRNPA3 REPS1 SPTBN1 POLR2A FXR2 EFHD2 CALD1 BCKDHA NCOA7 KLC2 SVIL SDAD1 GIGYF2 NELFE TMF1 DCAF8 FNDC3B LUZP1 ZC3H13 ERF TBL3 SLC12A4 ULK1 RPS10 LMNA TOE1 PARN PKP2 RBMX DENR PRRC2C HUWE1 GPI RECQL5 SPACDR JUNB USP15 PPFIBP1 MAP4 BAZ2A NES EIF5B ZFR PRUNE2 NUP50 RIN2 G3BP2 PWWP2A FLNA RCC1 PHIP ZNF446 TNS1 SORBS2 KLHDC4 PA2G4 RAB12 SIPA1L1 NMT1 FIP1L1 MRTFA DNAJC1 VPS13D TNS2 TRIP10 CHLSN ESYT1 IGFBP3 FKBP5 KRI1 SORT1 DYNC1LI1 PEAK1 NUFIP2 SON HNRNPA1 OXR1 SH3KBP1 HDAC2 PANK2 PRPF6 JUN LARP6 THRAP3 COPA MORC2 ERCC5 EPN2 XRCC1 AFAP1 SP110 ZRANB2 MAP1B CDC42BPA GTF2F1 SCARF2 PPP1R13L EXOC7 TERF1 NFIX RPS3 STK10 CDC42EP1 MAP3K20 DPF2 TMX1 ADAM17 CRTC3 SH3BP4 MVB12A NCOR2 MN1 SCAF1 TACC2 PTPN21 MAF1 BCR GAB1 ARHGEF17 ABCC1 DENND4A PAXX H1-5 HMGA1 STK11IP ABL2 KANK1 RBM14 LGALSL UBR4 ECM2 RAB11FIP2 HTT ANKLE2 PRRT3 PURA ITGA2 ZNF768 NIPBL RER1 PRCC BET1L RIC8A CHD8 CAD WDR26 FXR1 NOTCH2 PDHA2 RASAL2 LIMCH1 TEAD3 SORBS1 RETREG2 YBX1 MYH9 KANSL1 TFPI2 BCLAF1 BLOC1S3 CRIP2 NHERF1 SLC4A1AP SCRIB ACBD5 FAM117B DYNC1I2 ADAR TOPORS NFIC PHLDB1 RPL18A NBN COIL NRBP1 PATL1 CBFB SLK PKN2 DOCK1 STIM1 TBC1D5 ZDHHC5 DLG5 HNRNPH1 WDR33 SQSTM1 BAZ1B CD2AP SLC26A6 ARHGEF11 EVA1A MAX ZNF316 C11orf58 PLEC KRR1 PRICKLE1 NBAS RSF1 DTD1 RNF20 PHF12 CAMK2D MIOS DDB2 SH3PXD2A PRKAR1A BIN1 SNAP23 DLC1 SMARCA2 PRRC2A SKIC2 SAFB2 RAPH1 SEPTIN9 SACK1H DAXX ZC3H18 PPP1R12A SF3B1 PSMA3 ARPP19 RBM5 CLTA ZNF532 ASAP1 WASHC2A LIG1 AFDN STUB1 PKM FNBP4 UBE2V1 TAGLN2 LRWD1 EIF4G2 SLC16A3 LEMD3 CLIP1 PID1 FOXK2 THUMPD1 ZYX CASP7 VEPH1 NEK1 MARK3 IQGAP1 HIC1 ARHGAP32 EP300 ABCF1 ALDOA TSC2 SMARCC2 RGS12 ZMYND8 PAG1 TJAP1 EIF4G3 MYO1C EIF3C PSMD1 EXOC8 VPS51 DBN1 RABGAP1L UTP20 CTNND1 CAVIN1 ASAP2 DHX8 KIF13B PCBP2 USP24 SCAF11 RMDN3 PPP1R12C PRRX1 STIM2 OSBPL1A RGPD6 ZNF318 TSLIG2 TNIK FLNC CTU2 CAV1 LARP1 MYCT1 PALM SUMO1 TBC1D10B NCKAP5L NAP1L4 PDAP1 CHMP2B CLASP1 PSD3 OPTN NFRKB PER1 ARFGEF2 GBF1 NUCLEOLIN SART3 NF1 BAG6 IGF2BP3 CFL1 EIF2A TANC2 PGRMC1 LARP1B DPYSL3 HNRNPC JPT1 VAPB KTN1 CNN3 ESS2 UBAP2L NOP2 EPHA2 DCAF6 FRYL SAFB CDK13 APBB2 PDLIM4 ARVCF IRS1 SOS1 GTF3C4 CARMIL1 SENP7 TRIM28 TERF2IP EXOSC9 PSMD2 TCP1 NDRG3 RALGAPA1 NOP58 HSP90AA1 OSBPL5 AKAP11 ZFYVE19 NUF2 PGRMC2 PELP1 SYNRG RETREG3 AKAP13 HTATSF1 PPP1R14A TBC1D15 USP16 BCL9 AAK1 LARP4B ARK2N RAD9A BICD2 PTMA ZC3H14 PARVA TERF2 KIAA1671 CCDC86 HLA-A SF1 H1-3 HRH1 USP8 CCDC9 WNK1 SGPP1 GMPS ZNF609 FOXJ3 NDRG1 ANTXR1 PPL IRS2 PDS5A CAAP1 NF2 PCDH18 ARID1A SH2D4A ARHGAP1 TCF3 IGF2BP2 KRT2 AMPD2 DCAF5 YTHDC1 HMGN1 PTDSS2 EPS15 DDX21 POLD3 NUP214 SIPA1L2 IWS1 NSUN2 VCL RIC1 DCLK1 PIKFYVE WIZ GBE1 MYO9B NUP88 UBE4B GATAD2A DKC1 AMOTL2 ANKRD17 EPB41L1 MARK2 PLEKHA2 PPHLN1 EGLN1 SSRP1 RBM15 FAM171B CTPS1 GLCCI1 MTFR1L RPS27 DYNC1LI2 STK11 DDX17 PALLD POP1 SSH2 CCM2 TRPS1 XPR1 SEPTIN7 STARD3NL RABGGTB EIF4B TBC1D9B REEP4 BRAT1 ARAP3 PTPN12 TMBIM1 TEX2 FGD6 NEXN FYTTD1 SMARCA4 RABEP1 KPNA3 SORBS3 VCAN ZHX3 CNOT12 ZC3HC1 TBC1D25 HACD3 STOML2 PALM2AKAP2 ZRSR2 RBM10 RPS3A TMPO KIF1B NADK IFT38 SRPK2 LSM14A SLC20A2 ATAT1 LMNB1 RSRC2 FILIP1L SIK1 HSF1 SNW1 GGT7 USP7 VPS4B STX4 RABL6 FARP2 C1orf198 TNS3 RANBP3 DOCK9 DOCK10 CLN3 AKAP8 RPLP2 FNBP1 PLEKHG2 CHCHD3 MTDH ADCY6 IRF2BP2 PACSIN3 KRT18 SYMPK PFKP EPRS1 KPNA4 CDC42EP4 PDCL MOB1B MICALL1 NUMA1 AJUBA EPHB4 RICTOR TGOLN2 MYCBP2 PHRF1 ARHGAP23 OSTF1 EIF3A ADGRL2 IARS1 CANX LARP7 BYSL BSG GJA1 NOP56 TRIM3 MEF2A NUP98 MPRIP CTIF FOXC2 CTTNBP2NL C2CD5 AKAP12 CBY1 PDCD4 H1-2 PEX1 MFF FAM193A JPT2 IFI16 TRA2A TOM1 PCYT1A PPP6R3 STMN1 EVA1B

Column: JEX2-2-e125-s002.xlsx-Supp_Table_8-Supp_Table_8_KSEA_enrichment_analysis_of_phosphopeptides
Genes (46): CDK7 CAMK2A CSNK1D MAPK14 PBK ROCK2 CAMK2D RPS6KA2 PAK2 PRKCB PRKAA1 MAPK13 PAK1 CSNK2A1 IKBKB MAPK12 PRKDC MOK CSNK2A2 GSK3A PRKCD PLK3 MAPK10 GRK2 MAPK1 RAF1 MAPK15 CHUK CDK1 ROCK1 GSK3B PRKACA CDK5 MAPK9 MAPK8 CSNK1G1 CLK1 PKD1 PRKCA MAPK11 CDK3 MAPK3 ATR CDK2 MAPK7 VRK1

Column: JEX2-2-e125-s002.xlsx-Supp_Table_9-Unnamed_1
Genes (143): DAPK1 JAK1 AURKB PRKD1 DYRK1A CHEK2 TNK2 MAPK14 STK3 IKBKB PRKACA MAP3K7 MAPK9 PRKCD EP400 TGM2 MAPK1 EGFR PAK2 PLK1 PIM1 CDK9 CHEK1 RET ROCK1 PRKAA1 TGFBR2 CDK6 MAPK11 YES1 CDK2 IKBKE PAK3 RPS6KA4 RPS6KA2 MYLK PBK AKT2 PCNA CSNK2A2 EIF2AK2 HASPIN CDK8 ABL1 PRKCZ MKNK1 CDK3 MAP3K4 AURKA AKT1 ATM ATR TTK CAMK2A MAP2K1 SRC JAK2 PDGFRB ARAF VRK1 DMPK CSNK2A1 SGK1 PRKCQ HIPK2 GSK3B FYN MAPK10 ALK MAP3K8 CDK1 INSR PRKCA PTK7 PRKCI CHUK RAF1 PKD1 CDK7 MELK ABL2 TLK1 DYRK2 ERBB2 WEE1 RPS6KA1 RIPK1 PAK1 RIPK2 MAPK13 PIM2 PRKDC MAP2K3 CAMK4 GSK3A DYRK3 MAP3K14 MAPK3 MARK3 UHMK1 MAPK12 CDKN1B LCK DYRK1B TGFBR1 CSNK1A1 PRRT2 RIPK3 AURKC TYK2 GTF2F1 SRPK3 CSNK1E BRD2 PLK3 BMPR1B PRKCB MAPK8 RPS6KA3 LYN MAP3K1 HSPB8 RPS6KA5 MAPK6 MOK BTK TBK1 CILK1 GRK2 MTOR MAP3K20 CDK5 CDK18 MINK1 MAP3K3 CDK4 AKT3 PRKCE CDK20 MAP2K2 PKN1 MAPK15 CSNK1G1
